Gene lists read by software from the paper's tables and supplementary files (Rummagene). Names were converted to human gene symbols, whatever the organism studied; row order is not kept.

Genes (1285): AAMP, ABCB6, ABCC1, ABCC10, ABCC4, ABCD4, ABHD17A, ABHD17B, ABHD17C, ACLY, ACSL3, ACSL4, ACTR2, ACTR3, ACVR1, ACVR2A, ADAM15, ADAM17, ADAM9, ADCY9, ADRM1, AGPAT5, AHCTF1, AHCY, AHNAK, AIMP1, AKAP1, AKAP11, AKAP12, AKR1B1, ALCAM, ALDOA, ALG5, AMD1, AMOT, AMOTL1, ANAPC5, ANGEL1, ANKFY1, ANKLE2, ANKRD13A, ANKRD46, ANO6, ANTXR1, ANXA1, ANXA2, ANXA5, ANXA6, AP1AR, AP1B1, AP1M1, AP2B1, AP2S1, APLP2, APPL1, APRT, ARF4, ARF6, ARFGAP1, ARFGAP3, ARFRP1, ARID2, ARIH1, ARL13B, ARL15, ARL2, ARL5B, ARL6IP1, ARL6IP5, ARL8B, ARPC1A, ARPC1B, ARPC2, ARPC3, ARPC4, ARPC5, ARPC5L, ASIC1, ASNS, ASXL1, ATAD1, ATG9A, ATP11A, ATP13A1, ATP13A2, ATP13A3, ATP1A1, ATP1A3, ATP2A2, ATP2B1, ATP2B4, ATP2C1, ATP5F1B, ATP5ME, ATP5MK, ATP6V0A1, ATP6V0A2, ATP6V0D1, ATP6V1A, ATP6V1C1, ATP6V1E1, ATP6V1H, ATP7B, ATP8A1, ATP9A, ATP9B, ATRN, ATXN10, ATXN3, AUP1, BAG1, BAG2, BAG5, BAG6, BAIAP2, BANF1, BAZ1A, BAZ2A, BBS10, BCAP31, BCL2L1, BCL2L12, BCLAF1, BCOR, BCS1L, BET1L, BID, BIRC2, BIRC6, BLOC1S1, BMPR1A, BOP1, BRAP, BRCC3, BSG, BTN2A1, BUB3, C12orf57, C1orf21, C2CD5, C5orf15, CA12, CACYBP, CADM1, CALCOCO2, CAMLG, CAPN5, CARHSP1, CASK, CAV1, CBX1, CBX3, CCAR2, CCDC138, CCDC141, CCDC50, CCDC71L, CCT2, CCT3, CCT5, CCT6A, CCT7, CCT8, CD276, CD320, CD46, CD47, CD81, CD9, CD99L2, CDC123, CDC23, CDC27, CDC42, CDC42SE1, CDC42SE2, CDC50A, CDCA3, CDIP1, CDK1, CDK5RAP3, CDYL, CEMIP2, CENPB, CENPC, CENPF, CENPK, CEP131, CEP250, CEP55, CERK, CFAP36, CHCHD3, CHD4, CHERP, CHIC1, CHIC2, CHMP1A, CHMP4B, CHP1, CHRNA5, CKAP2, CKB, CLCC1, CLDN6, CLIC1, CLINT1, CLPTM1, CLTA, CLUH, CMAS, CMIP, CNBP, CNNM3, CNNM4, CNOT12, CNP, CNTN4, COA6, COA7, COMT, COPA, COPS2, COPS3, COPS7B, CORO1C, COX6B1, CPNE1, CPNE3, CPNE8, CPSF2, CRIM1, CRNKL1, CS, CSDE1, CSNK1A1, CSNK1G3, CSPG5, CSTF2, CTDSP1, CTDSP2, CTNND1, CUL1, CUL3, CUL5, CXADR, CYB561, CYB5R3, CYP51A1, CYRIB, DAG1, DCAF7, DCAKD, DCUN1D1, DDB1, DDI2, DDOST, DDX17, DDX5, DESI1, DHCR24, DHCR7, DHDDS, DHX9, DIABLO, DIP2B, DLL1, DNAAF5, DNAJA1, DNAJA2, DNAJB12, DNAJC11, DNAJC5, DNMT1, DSG2, DUT, DYNC2H1, DYNLL1, EEA1, EEF1B2, EEF1G, EEF2, EEFSEC, EEPD1, EFHD2, EFNB1, EFNB3, EHMT1, EHMT2, EIF3A, EIF3I, EIF3M, EIF4A1, EIF4B, EIF4EBP1, ELAVL1, ELP2, EMC8, EMD, EML3, ENO1, ENPP1, EPB41, EPB41L2, EPB41L3, EPB41L5, EPHA2, EPHB1, EPHB2, EPHB4, EPHX1, EPN1, EPN2, EPS15, EPS15L1, ERBB2, ERBIN, ERGIC2, ERGIC3, ERH, ESYT1, EXOC7, EZR, F11R, F2R, FAF1, FAF2, FAM177A1, FAM234A, FANCD2, FANCI, FAR1, FAS, FASN, FBL, FBXL20, FBXO28, FBXO5, FDFT1, FGFR2, FGFR4, FIBP, FIS1, FKBP8, FLOT1, FLVCR1, FUNDC2, FURIN, FXYD6, FYN, FZD1, FZD7, FZR1, GABARAPL2, GAK, GAPDH, GART, GDAP2, GDPD1, GEMIN8, GGA1, GGA3, GINM1, GJA1, GJB1, GLIPR2, GLUL, GLYR1, GNA11, GNA13, GNAI1, GNAI2, GNAI3, GNAO1, GNAQ, GNAS, GNAZ, GNB1, GNB2, GNB4, GNG10, GNG12, GNG4, GNG5, GNG7, GNL3, GOLGA7, GORASP1, GORASP2, GPRASP3, GPRC5B, GPRC5C, GRB2, GRK6, GRSF1, GRTP1, GSN, GTF3C3, GTF3C4, GUCD1, H1-2, H1-4, H2AX, H2BC11, H2BC13, H2BC17, H2BC26, H2BC5, HACD3, HADHA, HADHB, HAT1, HDAC2, HEATR1, HEBP2, HECTD1, HGS, HIP1, HK1, HK2, HLTF, HM13, HMGA1, HMGB2, HMGCR, HMOX2, HNRNPA0, HNRNPA1, HNRNPA2B1, HNRNPA3, HNRNPAB, HNRNPC, HNRNPD, HNRNPDL, HNRNPF, HNRNPH3, HNRNPK, HNRNPL, HNRNPM, HNRNPR, HNRNPU, HNRNPUL2, HRAS, HSD17B11, HSP90AA1, HSP90AB1, HSP90B1, HSPA8, HSPD1, HSPE1, HSPH1, HTATIP2, HUWE1, IFITM1, IFNGR1, IFT80, IFTAP, IGF1R, IGF2BP1, IGF2BP3, IKBKG, IL1RAP, IL6ST, ILF3, ILRUN, IMPDH2, INCENP, ING5, INPP5A, INSR, INTS13, INTS2, INTS7, IPO5, IQGAP1, IREB2, IRS4, ISYNA1, ITCH, ITGA3, ITGA5, ITGA6, ITGB1, ITGB1BP1, ITGB3, ITM2B, ITM2C, JAK1, JAM3, JOSD1, JPH1, JPT1, KCTD10, KHDRBS1, KHNYN, KIDINS220, KIF23, KIRREL1, KLHL11, KPNA2, KPNB1, KRAS, LAGE3, LAMTOR1, LAPTM4A, LBR, LDAF1, LDHA, LDHB, LEO1, LGMN, LIMK1, LIN7C, LLGL1, LMAN1, LMBRD1, LMNA, LMNB1, LMNB2, LRATD2, LRRC3, LRRC57, LRRC59, LRSAM1, LSS, LYN, LYPLA1, LYPLA2, LYSMD3, LZTS2, MACO1, MACROH2A1, MACROH2A2, MAD2L1, MAGED1, MAGED2, MAK16, MAP3K11, MAP4K5, MARCKS, MATR3, MBLAC2, MCAM, MCL1, MCM3, MCM3AP, MCM5, MCM6, MCM7, MDH2, MEAK7, MED4, METTL25B, MFN1, MFN2, MGRN1, MIB1, MIEF1, MIF, MINDY3, MINK1, MIS18A, MIS18BP1, MIX23, MKI67, MORC3, MPDU1, MPRIP, MPZL1, MSH6, MSMO1, MSN, MTA2, MTDH, MTREX, MTX1, MVB12A, MXRA7, MYH15, MYO1B, MYO6, MYSM1, NAA15, NAP1L1, NAP1L4, NAPA, NBR1, NCAM1, NCLN, NCR3LG1, NCS1, NDC1, NDFIP2, NDRG1, NDRG2, NDRG3, NDUFA1, NDUFA12, NDUFA8, NECTIN2, NECTIN3, NEDD4, NEDD4L, NEDD8, NF2, NGLY1, NIP7, NIPBL, NISCH, NLGN2, NME3, NOAZFP, NOC2L, NOLC1, NOMO1, NONO, NOP2, NOP56, NOP58, NOTCH3, NPDC1, NPLOC4, NPM1, NRAS, NRP1, NRSN2, NSDHL, NSFL1C, NSG1, NUCLEOLIN, NUMA1, NUP107, NUP133, NUP153, NUP155, NUP160, NUP188, NUP205, NUP37, NUP43, NUP85, NUP93, NUP98, NUS1, NUTF2, OCLN, OCRL, ODC1, OGT, OLA1, ORAI2, OSBP, OSBPL11, OSBPL3, OSBPL8, OSBPL9, OSTM1, OTUB1, PABPC1, PABPC4, PACSIN2, PACSIN3, PAG1, PAICS, PALM, PALM3, PARP1, PBRM1, PCBP1, PCBP2, PCGF1, PCLAF, PCM1, PCNA, PDCD6IP, PDIA3, PDIA4, PDXDC1, PEX14, PEX19, PEX3, PEX5, PFDN1, PFN1, PGAM5, PGD, PGRMC1, PGRMC2, PHB2, PHF5A, PHGDH, PHIP, PHOSPHO1, PI4K2A, PI4KA, PIK3CA, PIP4K2A, PIP5K1A, PITPNA, PIWIL1, PKN2, PLCD1, PLD1, PLD2, PLLP, PLPP3, PLS3, PLXNA1, PLXNB1, PLXNB2, PLXND1, PMAIP1, PML, PNMA1, PNN, POLA1, POLD1, POLR1A, POLR2A, POLR2B, POLR2L, POMK, POR, PPID, PPM1F, PPP1R16A, PPP2R1A, PPP4C, PRDX1, PRDX3, PREB, PRKAR1A, PRKCA, PRKCB, PRKCQ, PRKDC, PRPF19, PRPF6, PRPF8, PRRT4, PSD3, PSKH1, PSMA1, PSMA3, PSMA4, PSMA5, PSMA6, PSMB2, PSMB3, PSMB5, PSMC1, PSMC2, PSMC3, PSMC5, PSMC6, PSMD1, PSMD10, PSMD2, PSMD4, PSMD7, PSMD9, PTBP1, PTK7, PTMA, PTOV1, PTPN23, PTPRA, PTPRF, PTPRG, PTPRJ, PTTG1IP, PYGL, RAB10, RAB11A, RAB11B, RAB11FIP5, RAB12, RAB13, RAB14, RAB18, RAB1A, RAB21, RAB22A, RAB23, RAB24, RAB2A, RAB2B, RAB33B, RAB35, RAB39A, RAB39B, RAB3A, RAB3B, RAB3C, RAB3D, RAB4A, RAB5A, RAB5B, RAB5C, RAB6A, RAB6B, RAB7A, RAB8A, RAB8B, RAB9A, RABAC1, RABEP1, RABEP2, RABGEF1, RAC1, RAC3, RACGAP1, RACK1, RAD18, RAD21, RAD23A, RAD23B, RAD50, RALA, RALB, RALY, RAN, RANBP2, RANGAP1, RAP1A, RAP2A, RAP2B, RAP2C, RARS1, RASA2, RBBP4, RBCK1, RBM39, RBM6, RBMX, RCC1, RCL1, RDH10, RDH11, RDH14, RDX, RECQL, REEP3, REEP4, REEP5, RFC1, RFTN1, RGS17, RGS19, RGS20, RHBDF2, RHEB, RHOA, RHOB, RHOC, RHOG, RHOQ, RHOT1, RHOT2, RIPK2, RNF114, RNF122, RNF13, RNF141, RNF149, RNF157, RNF167, RNF168, RNF185, RNF2, RNF213, RNF25, RNF5, RNF6, ROBO1, RP2, RPF1, RPL11, RPL13, RPL13A, RPL14, RPL17, RPL18, RPL18A, RPL19, RPL21, RPL22, RPL23, RPL24, RPL27A, RPL3, RPL30, RPL34, RPL35A, RPL36, RPL4, RPL5, RPL6, RPL7, RPL7A, RPLP2, RPN1, RPS10, RPS11, RPS12, RPS13, RPS14, RPS15A, RPS16, RPS17, RPS19, RPS2, RPS20, RPS21, RPS25, RPS27A, RPS3, RPS3A, RPS4X, RPS5, RPS7, RPS9, RRAS, RRAS2, RRM1, RRP1B, RSF1, RSL1D1, RSPRY1, RSU1, RTCB, RTN1, RTN3, RTN4, RUVBL2, S100A10, S100A11, SAE1, SAFB, SAP18, SAR1A, SARAF, SARNP, SC5D, SCAF1, SCAF11, SCAMP1, SCAMP2, SCAMP3, SCAMP4, SCO2, SCRIB, SCYL1, SDC2, SDC3, SDCBP, SEC14L1, SEC22B, SEC62, SEPTIN10, SEPTIN11, SEPTIN8, SERBP1, SERINC1, SET, SF3A1, SF3B1, SF3B3, SF3B6, SFPQ, SGPL1, SGTA, SH3BP4, SH3GLB1, SLC12A2, SLC12A7, SLC15A4, SLC16A1, SLC16A10, SLC18B1, SLC19A1, SLC1A4, SLC1A5, SLC20A1, SLC20A2, SLC22A5, SLC25A11, SLC25A5, SLC26A11, SLC26A2, SLC26A6, SLC29A1, SLC2A1, SLC30A1, SLC35B2, SLC38A1, SLC38A12, SLC38A2, SLC38A3, SLC38A9, SLC39A6, SLC3A2, SLC43A1, SLC43A2, SLC44A1, SLC46A1, SLC4A2, SLC5A3, SLC5A6, SLC6A11, SLC6A15, SLC6A6, SLC6A8, SLC7A1, SLC7A11, SLC7A2, SLC7A5, SLC9A1, SLC9B2, SLK, SMAD2, SMAD3, SMAGP, SMARCA4, SMARCC1, SMARCC2, SMARCD1, SMARCD2, SMARCE1, SMC1A, SMC3, SMCHD1, SMPD4, SMURF2, SNAP23, SNAP29, SND1, SNRNP200, SNRNP70, SNRPA1, SNRPD2, SNRPD3, SNRPE, SNU13, SNX11, SNX2, SNX27, SNX3, SOAT1, SP100, SPART, SPCS1, SPECC1, SPOP, SPRTN, SPRYD7, SPTBN1, SPTLC1, SQLE, SQSTM1, SRI, SRP72, SRPRB, SSR3, SSRP1, STAM, STEAP3, STIM1, STIP1, STX10, STX12, STX3, STX4, STX5, STX6, STX7, STX8, STXBP1, STXBP2, STXBP3, SUB1, SUGP2, SUMO1, SUMO2, SUPT16H, SUPT4H1, SUV39H1, SVIP, SYAP1, SYMPK, SYNCRIP, SYNGR1, SYT3, TACC1, TALDO1, TAOK3, TAP2, TARDBP, TASOR2, TAX1BP1, TAX1BP3, TBC1D10B, TBC1D15, TBC1D24, TCAF1, TCEAL4, TCP1, TDP2, TECR, TELO2, TEX264, TFAP4, TFRC, TGFBR1, THRAP3, TIAL1, TIMCC, TIMM13, TIMM8A, TIMM8B, TKT, TM7SF3, TMC7, TMED8, TMEFF1, TMEM100, TMEM106B, TMEM11, TMEM115, TMEM127, TMEM132A, TMEM138, TMEM161A, TMEM165, TMEM192, TMEM201, TMEM209, TMEM214, TMEM230, TMEM237, TMEM59, TMEM67, TMEM87A, TMEM94, TMPO, TMUB1, TMUB2, TMX1, TNFAIP3, TNIK, TNKS2, TOLLIP, TOM1, TOM1L1, TOM1L2, TOMM20, TOMM40, TOMM7, TOMM70, TOP1, TOP2A, TOR1AIP1, TOR1AIP2, TP53, TPD52L1, TPD52L2, TPI1, TPR, TPT1, TRAF2, TRAF7, TRAFD1, TRIM24, TRIM28, TRIP12, TRPC4AP, TSC22D2, TSG101, TSPAN10, TTYH3, TUBA1C, TUBB, TUBB4B, TXNDC17, TXNIP, TYRO3, U2AF2, UBA1, UBAP2L, UBE2C, UBE2G2, UBE2J2, UBE2L3, UBE2M, UBE2N, UBE2O, UBE2T, UBFD1, UBIAD1, UBR2, UBR4, UBR5, UBTD1, UBXN1, UFD1, UNC13B, UNC45A, UQCRB, USE1, USP14, USP24, USP25, USP30, USP33, USP36, USP42, USP48, USP5, USP6NL, UTP18, VAMP7, VAPA, VAPB, VAT1, VCL, VCP, VDAC1, VDAC2, VDAC3, VPS26A, VPS45, VTI1B, WDR41, WDR44, WDR45B, WDR6, WIPI2, WIZ, WLS, WRNIP1, WWP1, XIAP, XIRP2, XKR8, XPC, XPR1, XRCC5, XRCC6, XRN2, YARS1, YBX1, YES1, YIPF3, YIPF4, YKT6, YOD1, YTHDF2, YWHAB, YWHAE, YWHAG, YWHAQ, YWHAZ, ZC3H14, ZDHHC18, ZDHHC2, ZDHHC20, ZDHHC5, ZFAND2B, ZFAND5, ZFAND6, ZFR, ZFYVE16, ZFYVE28, ZFYVE9, ZMPSTE24, ZMYM1, ZMYM4, ZNF280C, ZNF451, ZNF638, ZNRD2, ZNRF3, ZPR1, ZUP1, ZWINT
Column: mbc-35-ar27-s004.xls-ubiquitin-Gene_Name

Genes (1351): AAMP, ABCB6, ABCC1, ABCC10, ABCC4, ABCD4, ABHD17A, ABHD17B, ABHD17C, ACLY, ACSL3, ACSL4, ACTB, ACTR2, ACTR3, ACVR1, ACVR2A, ADAM15, ADAM17, ADAM9, ADCY9, ADRM1, AGPAT5, AHCTF1, AHCY, AHNAK, AIMP1, AKAP1, AKAP11, AKAP12, AKR1B1, ALCAM, ALDOA, ALG5, AMD1, AMOT, AMOTL1, ANAPC5, ANGEL1, ANKFY1, ANKLE2, ANKRD13A, ANKRD36B, ANKRD46, ANO6, ANTXR1, ANXA1, ANXA2, ANXA5, ANXA6, AP1AR, AP1B1, AP1M1, AP2B1, AP2S1, APLP2, APPL1, APRT, ARF1, ARF4, ARF6, ARFGAP1, ARFGAP3, ARFRP1, ARID2, ARIH1, ARL13B, ARL15, ARL2, ARL5B, ARL6IP1, ARL6IP5, ARL8B, ARPC1A, ARPC1B, ARPC2, ARPC3, ARPC4, ARPC5, ARPC5L, ASIC1, ASNS, ASXL1, ATAD1, ATF7, ATG9A, ATP11A, ATP13A1, ATP13A2, ATP13A3, ATP1A1, ATP1A3, ATP2A2, ATP2B1, ATP2B4, ATP2C1, ATP5F1B, ATP5ME, ATP5MK, ATP6V0A1, ATP6V0A2, ATP6V0D1, ATP6V1A, ATP6V1C1, ATP6V1E1, ATP6V1G1, ATP6V1H, ATP7B, ATP8A1, ATP9A, ATP9B, ATRN, ATXN10, ATXN3, AUP1, BAG1, BAG2, BAG5, BAG6, BAIAP2, BANF1, BAZ1A, BAZ2A, BBS10, BCAP31, BCL2L1, BCL2L12, BCL7B, BCLAF1, BCOR, BCS1L, BET1L, BID, BIRC2, BIRC6, BLOC1S1, BMPR1A, BOP1, BRAP, BRCC3, BSG, BTN2A1, BUB3, C12orf57, C1orf21, C2CD5, C5orf15, CA12, CACYBP, CADM1, CALCOCO2, CAMLG, CAPN5, CARHSP1, CASK, CAV1, CBX1, CBX3, CCAR2, CCDC138, CCDC141, CCDC50, CCDC71L, CCNY, CCT2, CCT3, CCT5, CCT6A, CCT7, CCT8, CD276, CD320, CD46, CD47, CD81, CD9, CD99L2, CDC123, CDC23, CDC27, CDC42, CDC42SE1, CDC42SE2, CDC50A, CDCA3, CDIP1, CDK1, CDK5RAP3, CDYL, CEMIP2, CENPB, CENPC, CENPF, CENPK, CEP131, CEP250, CEP55, CERK, CETN1, CFAP36, CFL1, CHCHD3, CHD4, CHERP, CHIC1, CHIC2, CHMP1A, CHMP4B, CHP1, CHRNA5, CKAP2, CKB, CLCC1, CLDN6, CLIC1, CLINT1, CLPTM1, CLTA, CLUH, CMAS, CMIP, CNBP, CNNM3, CNNM4, CNOT12, CNP, CNTN4, COA6, COA7, COMT, COPA, COPS2, COPS3, COPS7B, CORO1C, COX6B1, CPNE1, CPNE3, CPNE8, CPSF2, CRIM1, CRNKL1, CS, CSDE1, CSNK1A1, CSNK1G3, CSPG5, CSTF2, CTDSP1, CTDSP2, CTNND1, CUL1, CUL3, CUL4B, CUL5, CXADR, CYB561, CYB5R3, CYFIP1, CYP51A1, CYRIB, DAG1, DCAF7, DCAKD, DCUN1D1, DDB1, DDI2, DDOST, DDX17, DDX39B, DDX5, DESI1, DHCR24, DHCR7, DHDDS, DHX9, DIABLO, DIP2B, DLL1, DNAAF5, DNAJA1, DNAJA2, DNAJB12, DNAJC11, DNAJC5, DNMT1, DSG2, DUT, DYNC2H1, DYNLL1, DYNLRB1, EEA1, EEF1A1, EEF1B2, EEF1G, EEF2, EEFSEC, EEPD1, EFHD2, EFNB1, EFNB3, EHMT1, EHMT2, EIF3A, EIF3I, EIF3M, EIF4A1, EIF4A3, EIF4B, EIF4EBP1, ELAVL1, ELP2, EMC8, EMD, EML3, ENO1, ENPP1, EPB41, EPB41L2, EPB41L3, EPB41L5, EPHA2, EPHB1, EPHB2, EPHB4, EPHX1, EPN1, EPN2, EPS15, EPS15L1, ERBB2, ERBIN, ERGIC2, ERGIC3, ERH, ESYT1, EXOC7, EZR, F11R, F2R, FAF1, FAF2, FAM177A1, FAM234A, FANCD2, FANCI, FAR1, FAS, FASN, FBL, FBXL20, FBXO28, FBXO5, FDFT1, FGFR2, FGFR4, FIBP, FIS1, FKBP8, FLOT1, FLVCR1, FUNDC2, FURIN, FXYD6, FYN, FZD1, FZD7, FZR1, GABARAPL2, GAK, GAPDH, GART, GDAP2, GDPD1, GEMIN8, GGA1, GGA3, GINM1, GJA1, GJB1, GLIPR2, GLUL, GLYR1, GNA11, GNA13, GNAI1, GNAI2, GNAI3, GNAO1, GNAQ, GNAS, GNAZ, GNB1, GNB2, GNB4, GNG10, GNG12, GNG4, GNG5, GNG7, GNL3, GOLGA7, GORASP1, GORASP2, GPRASP3, GPRC5B, GPRC5C, GRB2, GRK6, GRSF1, GRTP1, GSN, GTF3C3, GTF3C4, GUCD1, H1-2, H1-4, H2AC25, H2AC7, H2AX, H2AZ2, H2BC11, H2BC13, H2BC17, H2BC26, H2BC5, HACD3, HADHA, HADHB, HAT1, HDAC2, HEATR1, HEBP2, HECTD1, HGS, HIP1, HK1, HK2, HLA-A, HLTF, HM13, HMGA1, HMGB2, HMGCR, HMOX2, HNRNPA0, HNRNPA1, HNRNPA2B1, HNRNPA3, HNRNPAB, HNRNPC, HNRNPD, HNRNPDL, HNRNPF, HNRNPH1, HNRNPH3, HNRNPK, HNRNPL, HNRNPM, HNRNPR, HNRNPU, HNRNPUL2, HRAS, HSD17B11, HSP90AA1, HSP90AB1, HSP90B1, HSPA1B, HSPA4, HSPA8, HSPD1, HSPE1, HSPH1, HTATIP2, HUWE1, IFITM1, IFNGR1, IFT80, IFTAP, IGF1R, IGF2BP1, IGF2BP3, IKBKG, IL1RAP, IL6ST, ILF3, ILRUN, IMPDH2, INCENP, ING5, INPP5A, INSR, INTS13, INTS2, INTS7, IPO5, IQGAP1, IREB2, IRS4, ISYNA1, ITCH, ITGA3, ITGA5, ITGA6, ITGB1, ITGB1BP1, ITGB3, ITM2B, ITM2C, JAK1, JAM3, JOSD1, JPH1, JPT1, JUN, KCTD10, KHDRBS1, KHNYN, KIDINS220, KIF23, KIRREL1, KLHL11, KPNA2, KPNA6, KPNB1, KRAS, LAGE3, LAMTOR1, LAPTM4A, LBR, LDAF1, LDHA, LDHB, LEO1, LGMN, LIMK1, LIN7C, LLGL1, LMAN1, LMBRD1, LMNA, LMNB1, LMNB2, LRATD2, LRRC3, LRRC57, LRRC59, LRSAM1, LSS, LYN, LYPLA1, LYPLA2, LYSMD3, LZTS2, MACO1, MACROH2A1, MACROH2A2, MAD2L1, MAGED1, MAGED2, MAGOH, MAK16, MAP3K11, MAP4K5, MAPRE1, MARCKS, MATR3, MBLAC2, MCAM, MCL1, MCM3, MCM3AP, MCM5, MCM6, MCM7, MDH2, MEAK7, MED4, METTL25B, MFAP3, MFN1, MFN2, MGRN1, MIB1, MIEF1, MIF, MINDY3, MINK1, MIS18A, MIS18BP1, MIX23, MKI67, MORC3, MPDU1, MPRIP, MPZL1, MSH6, MSMO1, MSN, MTA2, MTDH, MTREX, MTX1, MVB12A, MXRA7, MYH15, MYH9, MYO1B, MYO6, MYSM1, NAA10, NAA15, NACA, NAP1L1, NAP1L4, NAPA, NBR1, NCAM1, NCLN, NCR3LG1, NCS1, NDC1, NDFIP2, NDRG1, NDRG2, NDRG3, NDUFA1, NDUFA12, NDUFA8, NECTIN2, NECTIN3, NEDD4, NEDD4L, NEDD8, NF2, NGLY1, NIP7, NIPBL, NISCH, NLGN2, NME1, NME2, NME3, NOAZFP, NOC2L, NOLC1, NOMO1, NOMO3, NONO, NOP2, NOP56, NOP58, NOTCH3, NPDC1, NPLOC4, NPM1, NRAS, NRP1, NRSN2, NSDHL, NSFL1C, NSG1, NUCLEOLIN, NUMA1, NUP107, NUP133, NUP153, NUP155, NUP160, NUP188, NUP205, NUP37, NUP43, NUP85, NUP93, NUP98, NUS1, NUTF2, NUTM2G, OCLN, OCRL, ODC1, OGT, OLA1, ORAI2, OSBP, OSBPL11, OSBPL3, OSBPL8, OSBPL9, OSTM1, OTUB1, PABPC1, PABPC4, PACSIN2, PACSIN3, PAG1, PAICS, PALM, PALM3, PARP1, PBRM1, PCBP1, PCBP2, PCGF1, PCLAF, PCM1, PCNA, PCNX3, PDCD6IP, PDIA3, PDIA4, PDXDC1, PEX14, PEX19, PEX3, PEX5, PFDN1, PFN1, PGAM1, PGAM5, PGD, PGRMC1, PGRMC2, PHB2, PHF5A, PHGDH, PHIP, PHOSPHO1, PI4K2A, PI4KA, PIK3CA, PIP4K2A, PIP5K1A, PITPNA, PIWIL1, PKN2, PKP4, PLCD1, PLD1, PLD2, PLLP, PLPP3, PLS3, PLXNA1, PLXNB1, PLXNB2, PLXND1, PMAIP1, PML, PNMA1, PNN, POLA1, POLD1, POLR1A, POLR2A, POLR2B, POLR2L, POM121C, POMK, POR, PPID, PPM1F, PPP1CC, PPP1R16A, PPP2CA, PPP2R1A, PPP4C, PRDX1, PRDX3, PREB, PRKAR1A, PRKAR2A, PRKCA, PRKCB, PRKCQ, PRKDC, PRPF19, PRPF6, PRPF8, PRRT4, PSD3, PSKH1, PSMA1, PSMA3, PSMA4, PSMA5, PSMA6, PSMB2, PSMB3, PSMB5, PSMC1, PSMC2, PSMC3, PSMC5, PSMC6, PSMD1, PSMD10, PSMD2, PSMD4, PSMD7, PSMD9, PTBP1, PTK7, PTMA, PTOV1, PTP4A2, PTPN23, PTPRA, PTPRF, PTPRG, PTPRJ, PTTG1IP, PYGL, RAB10, RAB11A, RAB11B, RAB11FIP5, RAB12, RAB13, RAB14, RAB18, RAB1A, RAB1B, RAB21, RAB22A, RAB23, RAB24, RAB2A, RAB2B, RAB33B, RAB35, RAB39A, RAB39B, RAB3A, RAB3B, RAB3C, RAB3D, RAB4A, RAB5A, RAB5B, RAB5C, RAB6A, RAB6B, RAB7A, RAB8A, RAB8B, RAB9A, RABAC1, RABEP1, RABEP2, RABGEF1, RAC1, RAC3, RACGAP1, RACK1, RAD18, RAD21, RAD23A, RAD23B, RAD50, RALA, RALB, RALY, RAN, RANBP2, RANGAP1, RAP1A, RAP1B, RAP2A, RAP2B, RAP2C, RARS1, RASA2, RBBP4, RBCK1, RBM39, RBM4B, RBM6, RBMX, RCC1, RCL1, RDH10, RDH11, RDH14, RDX, RECQL, REEP3, REEP4, REEP5, RFC1, RFTN1, RGS17, RGS19, RGS20, RHBDF2, RHEB, RHOA, RHOB, RHOC, RHOG, RHOQ, RHOT1, RHOT2, RIPK2, RNF114, RNF122, RNF13, RNF141, RNF148, RNF149, RNF157, RNF167, RNF168, RNF185, RNF2, RNF213, RNF25, RNF5, RNF6, ROBO1, RP2, RPF1, RPL10, RPL11, RPL13, RPL13A, RPL14, RPL17, RPL18, RPL18A, RPL19, RPL21, RPL22, RPL23, RPL24, RPL26, RPL27A, RPL3, RPL30, RPL34, RPL35A, RPL36, RPL4, RPL5, RPL6, RPL7, RPL7A, RPLP0, RPLP2, RPN1, RPS10, RPS11, RPS12, RPS13, RPS14, RPS15A, RPS16, RPS17, RPS19, RPS2, RPS20, RPS21, RPS25, RPS27A, RPS3, RPS3A, RPS4X, RPS5, RPS7, RPS9, RRAGC, RRAS, RRAS2, RRM1, RRP1B, RSF1, RSL1D1, RSPRY1, RSU1, RTCB, RTN1, RTN3, RTN4, RUVBL2, S100A10, S100A11, SAE1, SAFB, SAP18, SAR1A, SARAF, SARNP, SC5D, SCAF1, SCAF11, SCAMP1, SCAMP2, SCAMP3, SCAMP4, SCO2, SCRIB, SCYL1, SDC2, SDC3, SDCBP, SEC14L1, SEC22B, SEC61A1, SEC62, SEPTIN10, SEPTIN11, SEPTIN8, SERBP1, SERINC1, SET, SF3A1, SF3B1, SF3B3, SF3B6, SFPQ, SGPL1, SGTA, SH3BP4, SH3GLB1, SLC12A2, SLC12A7, SLC15A4, SLC16A1, SLC16A10, SLC18B1, SLC19A1, SLC1A4, SLC1A5, SLC20A1, SLC20A2, SLC22A5, SLC25A11, SLC25A5, SLC26A11, SLC26A2, SLC26A6, SLC29A1, SLC2A1, SLC30A1, SLC35B2, SLC38A1, SLC38A12, SLC38A2, SLC38A3, SLC38A9, SLC39A6, SLC3A2, SLC43A1, SLC43A2, SLC44A1, SLC46A1, SLC4A2, SLC5A3, SLC5A6, SLC6A11, SLC6A15, SLC6A6, SLC6A8, SLC7A1, SLC7A11, SLC7A2, SLC7A5, SLC9A1, SLC9B2, SLK, SMAD2, SMAD3, SMAGP, SMARCA4, SMARCA5, SMARCC1, SMARCC2, SMARCD1, SMARCD2, SMARCE1, SMC1A, SMC3, SMCHD1, SMPD4, SMURF2, SNAP23, SNAP29, SND1, SNRNP200, SNRNP70, SNRPA1, SNRPD2, SNRPD3, SNRPE, SNRPN, SNU13, SNX11, SNX2, SNX27, SNX3, SOAT1, SP100, SPART, SPCS1, SPECC1, SPOP, SPRTN, SPRYD7, SPTBN1, SPTLC1, SQLE, SQSTM1, SRI, SRP72, SRPRB, SSR3, SSRP1, ST13, STAG2, STAM, STEAP3, STIM1, STIP1, STMN1, STX10, STX12, STX3, STX4, STX5, STX6, STX7, STX8, STXBP1, STXBP2, STXBP3, SUB1, SUGP2, SUMO1, SUMO2, SUPT16H, SUPT4H1, SUV39H1, SVIP, SYAP1, SYMPK, SYNCRIP, SYNGR1, SYT3, TACC1, TALDO1, TAOK3, TAP2, TARDBP, TASOR2, TAX1BP1, TAX1BP3, TBC1D10B, TBC1D15, TBC1D24, TCAF1, TCEAL4, TCP1, TDP2, TECR, TELO2, TEX264, TFAP4, TFRC, TGFBR1, THRAP3, TIAL1, TIMCC, TIMM13, TIMM8A, TIMM8B, TKT, TM7SF3, TMA7, TMC7, TMED8, TMEFF1, TMEM100, TMEM106B, TMEM11, TMEM115, TMEM127, TMEM132A, TMEM138, TMEM161A, TMEM165, TMEM192, TMEM201, TMEM209, TMEM214, TMEM230, TMEM237, TMEM59, TMEM67, TMEM87A, TMEM9, TMEM94, TMPO, TMUB1, TMUB2, TMX1, TNFAIP3, TNIK, TNKS2, TNPO2, TOLLIP, TOM1, TOM1L1, TOM1L2, TOMM20, TOMM40, TOMM7, TOMM70, TOP1, TOP2A, TOR1AIP1, TOR1AIP2, TP53, TPD52L1, TPD52L2, TPI1, TPR, TPT1, TRAF2, TRAF7, TRAFD1, TRIM24, TRIM28, TRIP12, TRPC4AP, TSC22D2, TSG101, TSPAN10, TTYH3, TUBA1B, TUBA1C, TUBB, TUBB4B, TXNDC17, TXNIP, TYRO3, U2AF2, UBA1, UBAP2L, UBE2C, UBE2D4, UBE2G2, UBE2J2, UBE2L3, UBE2M, UBE2N, UBE2O, UBE2T, UBFD1, UBIAD1, UBR2, UBR4, UBR5, UBTD1, UBXN1, UFD1, UNC13B, UNC45A, UQCRB, UQCRFS1, USE1, USP14, USP24, USP25, USP30, USP33, USP36, USP42, USP48, USP5, USP6NL, UTP18, UTRN, VAMP3, VAMP7, VAPA, VAPB, VAT1, VCL, VCP, VDAC1, VDAC2, VDAC3, VIM, VPS26A, VPS45, VTI1B, WDR41, WDR44, WDR45B, WDR6, WIPI2, WIZ, WLS, WRNIP1, WWP1, XIAP, XIRP2, XKR8, XPC, XPR1, XRCC5, XRCC6, XRN2, YARS1, YBX1, YBX3, YES1, YIPF3, YIPF4, YKT6, YOD1, YTHDF2, YWHAB, YWHAE, YWHAG, YWHAQ, YWHAZ, ZC3H14, ZDHHC18, ZDHHC2, ZDHHC20, ZDHHC5, ZFAND2B, ZFAND5, ZFAND6, ZFR, ZFYVE16, ZFYVE28, ZFYVE9, ZMPSTE24, ZMYM1, ZMYM4, ZNF280C, ZNF451, ZNF638, ZNRD2, ZNRF3, ZPR1, ZUP1, ZWINT
Column: mbc-35-ar27-s004.xls-ubiquitin_sites-Gene_Name

Paper: PMC10916871
